Paper: PMC6757321
Gene lists read by software from the paper's tables and supplementary files (Rummagene). Names were converted to human gene symbols, whatever the organism studied; row order is not kept.

Column: OMCL2019-8594375.nxml--B
Caption: column A (R&D Systems Inc., Minneapolis, MN), containing 4 membranes coated with 29 cytokines/chemokines (**Table 1**)  Rat cytokine/chemokine array coordinates (adapted from the manufacturer's guidelines for the Proteome Profiler Rat Cytokine Array Kit, column A, R&D Systems)—IL-1α or IL-1F1IL-1β or IL-1F2IL-1ra or IL-1F3IL-2IL-3IL-4IL-6IL-10
Genes (6): IL3, IL6, IL1B, IL4, IL2, IL10
